Paper: PMC12671620
Source: Rummagene, which extracts columns of genes from supplementary tables. Genes are given as human symbols even where the study used another organism, and not in the table's order.

Column: 2317-6385-eins-23-eRC1460.nxml-Table_1-Markers
Genes (12): MLH1, KRT7, MSH6, MSH2, ERBB2, MUC5AC, MUC1, SATB2, CDX2, PMS2, TTF1, MUC2
